Paper: PMC2896023
Source: Rummagene, which extracts columns of genes from supplementary tables. Genes are given as human symbols even where the study used another organism, and not in the table's order.

Column: v1.xml-Table_1-Gene
Genes (6): COMT CYP1A1 CYP1B1 GSTA1 GSTM1 PGR
